Paper: PMC7093583
Source: Rummagene, which extracts columns of genes from supplementary tables. Genes are given as human symbols even where the study used another organism, and not in the table's order.

Column: fpsyt-11-00151.nxml--Gene
Caption: the available studies, we collected 233 SNPs significantly associated with the antidepressant response (Supplementary **Table 1**)  The nsSNPs associated with antidepressant response in MDDABCB1HTR2ABDNFCYP2D6MC1RERICH3DRD3MIEF2GABRQCOMTKMT2Ep75NTR
Genes (12): ABCB1, BDNF, COMT, CYP2D6, DRD3, ERICH3, GABRQ, HTR2A, KMT2E, MC1R, MIEF2, NGFR

Column: Table_1.DOC-0-GENES
Caption: From the available studies, we collected 233 SNPs significantly associated with the antidepressant response (**Supplementary Table 1**)  Click here for additional data file
Genes (85): ABCB1, ACE, ADM, ADRA2A, ANO2, ARRB2, ATP10A, BDNF, BMP5, CACNA1A, CHL1, CLEC2D, CNR1, COMT, CREB1, CRHBP, CRHR1, CRHR2, CTNNA3, CUX1, CYP1A2, CYP2C19, CYP2D6, DRD3, DTNBP1, ERICH3, EXTL3, FCN2, FGF2, FHIT, FKBP5, GABRQ, GAD1, GAL, GDNF, GLDC, GNB3, GRIA3, GRIK2, GRIK4, GRM7, GSK3B, HTR1A, HTR1B, HTR2A, HTR7, IL11, IL1B, INVS, ITGA9, ITPR2, KMT2E, MAPK1, MC1R, METTL21A, MIEF2, MTRF1L, NCAM1, NEDD4L, NGF, NGFR, NR3C1, NRXN1, NRXN3, NTRK2, PLCE1, PON2, PPM1A, PRKCZ, REEP5, RGS17, SERPINE1, SKIC3, SLC39A14, SLC6A2, SLC6A3, SLC6A4, SRP19, TEX10, TGFBR3, TPH1, TPH2, TREML4, UST, ZNF385D
